Gene lists read by software from the paper's tables and supplementary files (Rummagene). Names were converted to human gene symbols, whatever the organism studied; row order is not kept.

Genes (14): AKT1, CTNNB1, E2F4, ESR1, ETS1, HRAS, MAPK1, MAPK11, MAPK14, MAPK3, MYC, RAC1, RHOA, SRC
Column: Table_4.xls-literatures_validation_of_TCHGs-Supplementary_Table_4_literature_validation_of_TOP10_altered_mutation_methylation_CNV_genes_TCHGs_of_each_hallmark
Caption: methylation of each hallmark gene as the Typical Characteristics of the Hallmark Gene (TCHG, **Supplementary Table 4**)  Literature validation of TOP10 altered (mutation, methylation, CNV) genes (TCHGs) of each hallmark  Click here for additional data file

Genes (12): AKT1, CTNNB1, E2F4, ETS1, HRAS, MAPK1, MAPK3, MYC, NRAS, PIK3CA, TP53, YWHAZ
Column: Table_4.xls-literatures_validation_of_TCHGs-Unnamed_2

Genes (14): AKT1, CLDN2, FYN, GNAI3, GNB1, GRB2, JAK2, MAPK1, MAPK11, MAPK14, MAPK3, RAC1, SRC, STAT3
Column: Table_4.xls-literatures_validation_of_TCHGs-Unnamed_4

Genes (16): CTNNB1, DVL1, DVL2, DVL3, E2F4, GSK3B, KRAS, MAPK1, MAPK14, MAPK3, MYC, NFS1, TP53, WNT1, WNT3A, WNT5A
Column: Table_4.xls-literatures_validation_of_TCHGs-Unnamed_6

Genes (13): ARNT, BLM, CDK1, CDK2, CDK4, GSTA4, MSH2, PCNA, RPA1, RPA2, RPA3, TP53, TP73
Column: Table_4.xls-literatures_validation_of_TCHGs-Unnamed_8

Genes (15): AKT1, CCR5, ESR1, GRB2, HRAS, MAPK1, MAPK14, MAPK3, MYC, PIK3CA, PTPN11, SRC, STAT3, TGFB1, TP53
Column: Table_4.xls-literatures_validation_of_TCHGs-Unnamed_10

Genes (13): AKT1, E2F4, EGFR, GRB2, HSP90AA1, JAK2, MAPK1, MAPK14, MAPK3, MYC, PIK3CA, SRC, TP53
Column: Table_4.xls-literatures_validation_of_TCHGs-Unnamed_12

Genes (13): AKT1, CDK2, ELAVL1, GAPDH, HIF1A, MAPK1, MAPK14, MAPK3, MYC, NTRK1, PPP2CA, PRKAA1, TP53
Column: Table_4.xls-literatures_validation_of_TCHGs-Unnamed_14

Genes (13): AKT1, E2F4, ESR1, ETS1, MAPK1, MAPK11, MAPK14, MAPK3, MYC, SRC, TP53, UBC, YWHAZ
Column: Table_4.xls-literatures_validation_of_TCHGs-Unnamed_16

Genes (15): ACTB, AKT1, CLDN2, GNAI3, GNB1, HLA-DRB1, MAPK1, MAPK11, MAPK14, MAPK3, PIK3CA, PRKCA, RAC1, SRC, TRAF6
Column: Table_4.xls-literatures_validation_of_TCHGs-Unnamed_18

Genes (685): ABL1, ACTB, ACTG1, ACTN2, ACVR1B, ACVR1C, ACVR2A, ACVR2B, ADCY1, ADCY2, ADCY3, ADCY4, ADCY7, ADCY9, ADRB1, AGRN, AMHR2, AMOTL1, ANGPT1, ANGPT2, ANK3, APBB1IP, APC, APC2, AREG, ARHGAP35, ARHGAP5, ARHGEF12, ARRB1, ASH1L, ATF4, AXIN1, BAIAP2, BAMBI, BCL2, BCL2L1, BDNF, BIRC3, BMP4, BMP5, BMP6, BMPR1A, BRAF, BRAP, BTC, CACNA1C, CACNA1E, CACNA1G, CACNA1H, CACNA1I, CACNA1S, CACNA2D2, CACNA2D3, CACNB1, CACNB2, CACNB3, CACNB4, CACNG1, CACNG2, CACNG3, CACNG5, CACNG6, CACNG7, CACYBP, CADM1, CADM3, CALM1, CALM2, CALM3, CALML5, CALML6, CAMK2D, CAMK2G, CAPN2, CASK, CAV2, CAV3, CBLC, CCND1, CCND2, CCND3, CD14, CD22, CD226, CD274, CD276, CD28, CD34, CD36, CD4, CD40, CD40LG, CD44, CD47, CD58, CD63, CD80, CD86, CD8B, CD99, CDH1, CDH2, CDH3, CDH4, CDKN1A, CDKN1B, CHRD, CHUK, CLDN1, CLDN10, CLDN11, CLDN14, CLDN15, CLDN19, CLDN2, CLDN20, CLDN23, CLDN24, CLDN3, CLDN4, CLDN5, CLDN6, CLDN9, CNKSR3, CNTN2, CNTNAP1, CNTNAP2, COL1A1, COL1A2, COL21A1, COL2A1, COL4A3, COL4A4, COL4A5, COL6A1, COL6A2, COL6A5, COL6A6, COL9A1, COL9A2, CREBBP, CRKL, CSNK1A1L, CSNK1D, CSNK1E, CSNK2A3, CSNK2B, CTBP2, CTNNA3, CTNNB1, CTNNBIP1, CTNND1, CTSL, CUL1, CXXC4, DAAM1, DAAM2, DAG1, DAXX, DCN, DDIT3, DDX5, DIAPH1, DKK1, DKK2, DKK4, DNAJC25, DNAJC25-GNG10, DOCK1, DOCK4, DRD1, DRD2, DUSP1, DUSP16, DUSP3, DUSP4, DUSP8, DUSP9, DVL1, DVL2, DVL3, EFNA1, EFNA3, EFNA4, EFNA5, EIF4B, EIF4EBP1, ELK4, EP300, EPB41L1, EPB41L2, EPB41L3, EPHA2, ETS1, EXOC3, EXOC4, EZR, F2R, F2RL3, FARP2, FASLG, FGF14, FGF16, FGF17, FGF18, FGF19, FGF2, FGF20, FGF22, FGF23, FGF4, FGF5, FGF6, FGF8, FGF9, FGFR2, FLNA, FLNB, FLNC, FLT1, FOS, FOSL1, FOXO4, FPR1, FRAT1, FYB1, FYN, FZD2, FZD4, FZD6, FZD7, FZD9, GAB2, GADD45A, GDF5, GDF6, GJA1, GLG1, GNA11, GNAI3, GNAO1, GNAQ, GNB1, GNB4, GNB5, GNG10, GNG11, GNG12, GNG13, GNG2, GNG3, GNG4, GNG8, GNGT1, GP1BB, GP5, GP6, GP9, GPC1, GPC3, GRB2, GRIN1, GRIN2A, GRIN2B, GRM1, GSK3B, GUCY1A1, GUCY1A2, HBEGF, HCLS1, HIF1A, HLA-A, HLA-B, HLA-C, HLA-DMA, HLA-DMB, HLA-DOA, HLA-DOB, HLA-DPB1, HLA-DQA2, HLA-DQB1, HLA-DRA, HLA-DRB3, HLA-DRB4, HLA-DRB5, HLA-E, HLA-F, HLA-G, HMMR, HOXD10, HPSE, HSPA1A, HSPA1B, HSPA6, HSPA8, HTR2A, HTR7, IBSP, ICAM1, ICAM3, ICOS, ICOSLG, ID2, IFNG, IGF1R, IGF2, IGSF5, IKBKB, IL12B, IL1B, IL1R2, ILK, INHBA, INHBC, INHBE, INS, INS-IGF2, INSR, IQGAP1, ITGA1, ITGA10, ITGA11, ITGA2, ITGA3, ITGA4, ITGA5, ITGA7, ITGA8, ITGA9, ITGAL, ITGAM, ITGB2, ITGB3, ITGB4, ITGB6, ITGB7, ITGB8, ITPR1, ITPR2, ITPR3, JMJD7, JMJD7-PLA2G4B, JUND, KDR, KIT, KITLG, KRIT1, KSR1, KSR2, LAMA1, LAMA3, LAMA4, LAMA5, LAMB1, LAMC1, LAMC2, LAMC3, LAMTOR3, LEFTY1, LEFTY2, LPAR2, LRP5, LRP6, LRRC4, LRRC4B, LUM, LY6G5B, MADCAM1, MAGI1, MAGI2, MAGI3, MAP2K1, MAP2K4, MAP2K7, MAP3K1, MAP3K12, MAP3K13, MAP3K14, MAP3K2, MAP3K20, MAP3K3, MAP3K4, MAP3K5, MAP3K6, MAP3K7, MAP3K8, MAP4K1, MAP4K2, MAP4K4, MAPK1, MAPK10, MAPK12, MAPK13, MAPK3, MAPK8IP1, MAPK8IP3, MAPKAPK2, MAPKAPK5, MAX, MC1R, MECOM, MEF2C, MET, MKNK2, MPDZ, MPZ, MPZL1, MTOR, MYC, MYH1, MYH11, MYH13, MYH14, MYH15, MYH4, MYH8, MYH9, MYL12A, MYL12B, MYL5, MYL7, MYL9, MYLK, MYLK2, MYLK3, MYLK4, NANOG, NANOGP8, NCK1, NCK2, NECTIN2, NECTIN3, NEGR1, NEO1, NF1, NFATC2, NFATC4, NFKB1, NFKB2, NKD1, NKD2, NLGN3, NLGN4X, NODAL, NOS3, NR4A1, NRAS, NRG1, NRG3, NRXN1, NRXN2, NTF3, NTNG2, NTRK1, NTRK2, NUDT16L1, P2RY1, PAK4, PARD6A, PARD6G, PARVA, PARVB, PARVG, PATJ, PDCD1LG2, PDCD4, PDGFA, PDGFC, PDGFD, PDPK1, PECAM1, PGF, PIK3CA, PIK3CD, PIK3CG, PIK3R2, PIK3R3, PIP5K1C, PLA2G10, PLA2G1B, PLA2G2C, PLA2G2D, PLA2G2F, PLA2G3, PLA2G4B, PLA2G4C, PLA2G4D, PLA2G4F, PLA2G5, PLAU, PLAUR, PLCB1, PLCB2, PLCE1, PLCG1, PLCG2, PLD1, PLD2, PPM1A, PPM1B, PPP1CB, PPP1R12A, PPP1R12B, PPP1R12C, PPP1R9B, PPP2CA, PPP2CB, PPP2R1A, PPP2R2B, PPP2R2C, PPP3CB, PPP3CC, PPP3R2, PRICKLE1, PRKACA, PRKACB, PRKACG, PRKCB, PRKCD, PRKCG, PRKCH, PRKCI, PRKD1, PRKD2, PRKG1, PRKG2, PTGS2, PTK2, PTPN11, PTPN5, PTPN6, PTPN7, PTPRB, PTPRJ, PTPRM, PVR, PXN, RAB13, RAB3B, RAF1, RALA, RALB, RALBP1, RALGDS, RAP1A, RAPGEF1, RAPGEF2, RAPGEF5, RAPGEF6, RASA2, RASA4, RASA4B, RASAL2, RASAL3, RASGRF1, RASGRP1, RASGRP4, RASSF1, RBX1, RELN, RGL1, RGS14, RIN1, ROCK1, ROCK2, RPS6, RPS6KA1, RPS6KA2, RPS6KA4, RPS6KA5, RPS6KA6, RPS6KB1, RPS6KB2, RRAS2, SDC2, SELE, SELL, SELP, SENP2, SFRP4, SFRP5, SH2D2A, SHC1, SHC2, SHC3, SHOC2, SHROOM1, SHROOM2, SHROOM3, SIAH1, SIGLEC1, SIPA1L1, SIPA1L2, SKP1, SMAD1, SMAD2, SMAD3, SMAD6, SMAD7, SMAD9, SMURF1, SMURF2, SORBS1, SOS1, SOS2, SOST, SPDYA, SPHK1, SPHK2, SPP1, SPTAN1, SSX2IP, STAT5A, STK4, STMN1, SV2A, SV2B, SYMPK, SYNGAP1, TAOK3, TBL1XR1, TBL1Y, TCF7, TEK, TFAP4, TFDP1, TGFA, TGFB1, TGFB2, TGFB3, TIGIT, TIMP3, TJAP1, TJP1, TJP2, TLN1, TLN2, TLR2, TLR4, TNC, TNF, TNFRSF1A, TNN, TNR, TNXB, TRAF6, TUBA1A, TUBA1B, TUBA1C, TUBA3D, TUBA3E, TUBA4A, TUBAL3, TUBB4B, TUBB6, TUBB8, TWIST2, VANGL1, VAV1, VAV2, VAV3, VCAN, VEGFA, VEGFC, VEGFD, VTCN1, WAS, WASF1, WASF3, WASL, WNT10A, WNT11, WNT2B, WNT3, WNT3A, WNT4, WNT5A, WNT6, WNT7B, WNT9A, WNT9B, XIAP, YES1, ZFYVE16, ZYX
Column: Table_2.xls-Sheet1-Supplementary_Table_2_Genesets_of_10_hallmarker
Caption: unrelated results due to software recognition errors are removed ( Supplementary Tables 1 , **2**)  Genesets of 10 hallmarker  Click here for additional data file

Genes (171): ACVR1B, ACVR1C, ACVR2A, ACVR2B, AMHR2, APC, APC2, AXIN1, BAMBI, BMI1, BMP4, BMP5, BMP6, BMPR1A, CACYBP, CAMK2D, CAMK2G, CCND1, CCND2, CCND3, CHRD, CREBBP, CSNK1A1L, CSNK1E, CSNK2A3, CSNK2B, CTBP2, CTNNB1, CTNNBIP1, CTU2, CUL1, CXXC4, DAAM1, DAAM2, DCN, DKK1, DKK2, DKK4, DLX5, DUSP9, DVL1, DVL2, DVL3, EP300, ESX1, FGF2, FGFR2, FOSL1, FRAT1, FZD2, FZD4, FZD6, FZD7, FZD9, GDF5, GDF6, GRB2, GSK3B, HAND1, HNF1A, HOXB1, ID2, IFNG, IGF1R, IL6ST, INHBA, INHBC, INHBE, JAK1, JAK3, KAT6A, LEFTY1, LEFTY2, LIF, LRP5, LRP6, LY6G5B, MAP2K1, MAP3K7, MAPK1, MAPK10, MAPK12, MAPK13, MAPK3, MEIS1, MOCS2, MYC, MYF5, NANOG, NANOGP8, NEUROG1, NFATC2, NFATC4, NFS1, NKD1, NKD2, NODAL, NRAS, ONECUT1, OTX1, PCGF1, PCGF2, PCGF5, PCGF6, PIK3CA, PIK3CD, PIK3CG, PIK3R2, PIK3R3, PLCB1, PLCB2, POU5F1B, PPP2CA, PPP2CB, PPP2R1A, PPP3CB, PPP3CC, PPP3R2, PRICKLE1, PRKACA, PRKACB, PRKACG, PRKCB, PRKCG, RAF1, RBX1, REST, ROCK1, ROCK2, RPS6KB1, RPS6KB2, SENP2, SFRP4, SFRP5, SIAH1, SKP1, SMAD1, SMAD2, SMAD3, SMAD6, SMAD7, SMAD9, SMURF1, SMURF2, SOST, SOX2, TBL1XR1, TBL1Y, TCF7, TFDP1, TGFB1, TGFB2, TGFB3, TNF, TST, URM1, VANGL1, WNT10A, WNT11, WNT2B, WNT3, WNT3A, WNT4, WNT5A, WNT6, WNT7B, WNT9A, WNT9B, ZFHX3, ZFYVE16, ZIC3
Column: Table_2.xls-Sheet1-Unnamed_1
Caption: unrelated results due to software recognition errors are removed ( Supplementary Tables 1 , **2**)  Genesets of 10 hallmarker  Click here for additional data file

Genes (379): A2M, ACTB, ACTG1, ACTN2, ADCY1, ADCY2, ADCY3, ADCY4, ADCY7, ADCY9, AICDA, AIM2, AIRE, ARHGAP35, ARHGAP5, ARRB1, BCL10, BDKRB1, BDKRB2, BID, BLNK, BRAF, C1QB, C1QC, C2, C3, C3AR1, C4BPA, C4BPB, C5, C6, C7, C8A, C8B, C8G, C9, CARD11, CASP1, CASP8, CBLC, CCL13, CCL14, CCL15, CCL16, CCL18, CCL19, CCL20, CCL22, CCL23, CCL24, CCL26, CCL28, CCL3, CCL3L1, CCL3L3, CCL4, CCL4L1, CCL4L2, CCL5, CCL7, CCR1, CCR10, CCR2, CCR5, CCR6, CCR7, CCR8, CCR9, CD14, CD244, CD28, CD3D, CD3E, CD4, CD40, CD40LG, CD59, CD80, CD86, CD8B, CD99, CFB, CFH, CGAS, CHUK, CLDN1, CLDN10, CLDN11, CLDN14, CLDN15, CLDN19, CLDN2, CLDN20, CLDN23, CLDN24, CLDN3, CLDN4, CLDN5, CLDN6, CLDN9, CPB2, CR1, CR2, CRKL, CTNNA3, CTNNB1, CTNND1, CXCL1, CXCL10, CXCL11, CXCL12, CXCL13, CXCL16, CXCL2, CXCL5, CXCL8, CXCR2, CXCR3, CXCR4, CXCR5, CXCR6, CYBA, CYBB, DCLRE1C, DLG1, DNAJC25, DNAJC25-GNG10, DOCK2, ELMO1, EZR, F10, F11, F12, F13A1, F13B, F2, F2R, F2RL3, F3, F5, F7, F8, F9, FASLG, FCER1G, FCGR3B, FGA, FGG, FOS, FOXO3, FYN, GNAI3, GNB1, GNB4, GNB5, GNG10, GNG11, GNG12, GNG13, GNG2, GNG3, GNG4, GNG8, GNGT1, GRAP2, GRB2, GRK1, GRK2, GRK4, GRK5, GRK7, GSK3A, GSK3B, GZMB, HCK, HCST, HLA-A, HLA-B, HLA-C, HLA-E, HLA-G, ICAM1, ICOS, IFNA1, IFNA13, IFNA16, IFNA17, IFNA21, IFNA4, IFNA5, IFNA6, IFNA7, IFNA8, IFNAR1, IFNAR2, IFNB1, IFNG, IFNGR1, IFNGR2, IGLL1, IKBKB, IKBKE, IL12A, IL12B, IL18, IL1B, IL2, IL33, IL4, IL6, IL7R, IRAK4, IRF3, IRF5, IRF7, ITGA4, ITGAL, ITGAM, ITGB2, ITK, JAK3, KIR2DL1, KIR2DL2, KIR2DL3, KIR2DL4, KIR2DL5A, KIR2DL5B, KIR2DS1, KIR2DS2, KIR2DS3, KIR2DS4, KIR2DS5, KIR3DL2, KIR3DS1, KLKB1, KLRC2, KLRD1, KLRK1, LCK, LY96, LYN, MALT1, MAP2K1, MAP2K4, MAP2K7, MAP3K14, MAP3K7, MAP3K8, MAPK1, MAPK10, MAPK12, MAPK13, MAPK3, MAVS, MYD88, MYL12A, MYL12B, MYL5, MYL7, MYL9, NCK1, NCK2, NCR2, NCR3, NFATC2, NFKB1, NFKBIA, NFKBIB, NOX1, NOX3, NRAS, PAK4, PDPK1, PECAM1, PF4, PF4V1, PIK3CA, PIK3CD, PIK3CG, PIK3R2, PIK3R3, PLAT, PLAU, PLAUR, PLCB1, PLCB2, PLCG1, PLCG2, POLR1D, POLR2E, POLR2F, POLR2H, POLR2K, POLR2L, POLR3A, POLR3C, POLR3G, POLR3H, POLR3K, PPBP, PPP3CB, PPP3CC, PPP3R2, PRKACA, PRKACB, PRKACG, PRKCB, PRKCD, PRKCG, PTK2, PTK2B, PTPN11, PTPN6, PXN, RAET1G, RAET1L, RAF1, RAG1, RAP1A, RASGRP1, RFX5, RFXAP, RIGI, RIPK1, RIPK3, ROCK1, ROCK2, SERPINA1, SERPINB2, SERPINE1, SERPINF2, SERPING1, SH2D1B, SHC1, SHC2, SHC3, SOS1, SOS2, SPP1, STAT1, STAT2, SYK, TAP2, TEC, TFPI, THBD, THY1, TICAM1, TIRAP, TLR1, TLR2, TLR3, TLR4, TLR5, TLR6, TLR7, TLR8, TNF, TNFRSF10A, TNFRSF10C, TNFRSF10D, TNFRSF13B, TNFRSF13C, TNFSF10, TRAF3, TRAF6, TXK, TYROBP, ULBP1, ULBP2, ULBP3, VAV1, VAV2, VAV3, VSIG4, WAS, WASL, XCL1, XCL2
Column: Table_2.xls-Sheet1-Unnamed_3
Caption: unrelated results due to software recognition errors are removed ( Supplementary Tables 1 , **2**)  Genesets of 10 hallmarker  Click here for additional data file

Genes (130): ADGRB1, ADH1A, ADH1B, ADH4, ADH5, ADH6, ALDH1A3, ALDH3A1, ALDH3B2, ARNT, ATM, ATR, BAX, BBC3, BID, CASP8, CCNB1, CCNB2, CCND1, CCND2, CCND3, CCNE1, CCNG2, CD82, CDKN1A, CDKN2A, CHEK1, CHEK2, CHRFAM7A, CHRNA7, CYCS, CYP1A1, CYP1B1, CYP2C18, CYP2C19, CYP2C8, CYP2C9, CYP2E1, CYP3A4, CYP3A43, CYP3A5, CYP3A7, DDB2, EI24, EME1, FEN1, GADD45A, GORAB, GSTA3, GSTA4, GSTA5, GSTM2, GSTM3, GSTM4, GSTM5, GSTO1, GSTO2, GSTP1, GSTT1, GSTT2B, GTSE1, HMGB1, HPGDS, HSD11B1, KYAT1, MBD4, MDM4, MLH1, MLH3, MUS81, NAT1, NBN, NEIL1, NEIL2, OGG1, PARP2, PARP3, PARP4, PERP, PMAIP1, PMS2, POLD4, POLE2, POLE3, PPM1D, PTGS2, RAD51B, RAD51C, RAD51D, RAD54L, RCHY1, RFC2, RFC3, RFC5, RPA1, RPA2, RPA4, RPRM, SERPINB5, SERPINE1, SESN2, SESN3, SFN, SHISA5, SIAH1, SSBP1, STEAP3, SULT1A2, SULT1A3, SULT1A4, TDG, TOP3B, TP53AIP1, TP53I3, TP73, TSC2, UGT1A4, UGT1A7, UGT2A1, UGT2A2, UGT2A3, UGT2B10, UGT2B11, UGT2B15, UGT2B17, UGT2B28, UGT2B4, UGT2B7, XRCC1, XRCC2
Column: Table_2.xls-Sheet1-Unnamed_4
Caption: unrelated results due to software recognition errors are removed ( Supplementary Tables 1 , **2**)  Genesets of 10 hallmarker  Click here for additional data file

Genes (314): ACTB, ACTG1, ACVR1B, ACVR2A, ACVR2B, AMHR2, ANK3, ARHGEF12, BMPR1A, BRAF, CAMK2D, CAMK2G, CAV2, CAV3, CBLC, CCL13, CCL14, CCL15, CCL16, CCL18, CCL19, CCL20, CCL22, CCL23, CCL24, CCL26, CCL28, CCL3, CCL3L1, CCL3L3, CCL4, CCL4L1, CCL4L2, CCL5, CCL7, CCND1, CCR1, CCR10, CCR2, CCR5, CCR6, CCR7, CCR8, CCR9, CD27, CD40, CD40LG, CD44, CD63, CDKN1A, CLCF1, CNTF, CNTFR, COL21A1, CRLF2, CSF2RA, CSF2RB, CSF3, CTNNB1, CTSL, CXCL1, CXCL10, CXCL11, CXCL12, CXCL13, CXCL16, CXCL2, CXCL5, CXCL8, CXCR2, CXCR3, CXCR4, CXCR5, CXCR6, DCN, DDX5, EDA2R, EDAR, EIF4B, EPO, EPOR, EZR, FASLG, FGF2, FLNA, FLNB, FLNC, FLT1, FLT3, FLT3LG, FZD2, FZD4, FZD6, FZD7, FZD9, GDF5, GH1, GHR, GPC1, GPC3, GRB2, HBEGF, HCLS1, HIF1A, HOXD10, HPSE, IFNA1, IFNA13, IFNA16, IFNA17, IFNA21, IFNA4, IFNA5, IFNA6, IFNA7, IFNA8, IFNAR1, IFNAR2, IFNB1, IFNG, IFNGR1, IFNGR2, IFNK, IFNL1, IFNL3, IFNLR1, IFNW1, IGF1R, IGF2, IL10RA, IL11, IL11RA, IL12A, IL12B, IL12RB1, IL12RB2, IL13, IL13RA1, IL15, IL15RA, IL17A, IL17B, IL18, IL18RAP, IL19, IL1B, IL1R2, IL2, IL20, IL21, IL21R, IL22RA1, IL22RA2, IL23A, IL23R, IL25, IL26, IL2RA, IL4, IL4R, IL6, IL6ST, IL7R, IL9, IL9R, INHBA, INHBC, INHBE, INS, INS-IGF2, IQGAP1, ITGA2, ITGA5, ITGB3, ITPR1, ITPR2, ITPR3, JMJD7, JMJD7-PLA2G4B, KDR, KIT, KITLG, LEP, LEPR, LIF, LTB, LTBR, LUM, MAP2K1, MAPK1, MAPK12, MAPK13, MAPK3, MAPKAPK2, MET, MTOR, MYC, NANOG, NANOGP8, NFATC2, NOS3, NRAS, NUDT16L1, OSMR, PDCD4, PDGFA, PDGFC, PDPK1, PF4, PF4V1, PIK3CA, PIK3CD, PIK3CG, PIK3R2, PIK3R3, PLA2G4B, PLA2G4C, PLA2G4D, PLA2G4F, PLAU, PLAUR, PLCE1, PLCG1, PLCG2, PLEKHO2, PPBP, PPP1CB, PPP1R12A, PPP1R12B, PPP1R12C, PPP3CB, PPP3CC, PPP3R2, PRKACA, PRKACB, PRKACG, PRKCB, PRKCG, PRL, PRLR, PTGS2, PTK2, PTPN11, PTPN6, PXN, RAF1, RELT, ROCK1, ROCK2, RPS6, RPS6KB1, RPS6KB2, RRAS2, RTEL1, SDC2, SH2D2A, SHC2, SMAD2, SOS1, SOS2, SPDYA, SPHK1, SPHK2, TFAP4, TGFB1, TGFB2, TGFB3, TIMP3, TLR2, TLR4, TNF, TNFRSF10A, TNFRSF10C, TNFRSF10D, TNFRSF12A, TNFRSF13B, TNFRSF13C, TNFRSF14, TNFRSF17, TNFRSF18, TNFRSF19, TNFRSF1A, TNFRSF1B, TNFRSF21, TNFRSF25, TNFRSF6B, TNFRSF8, TNFRSF9, TNFSF10, TNFSF13B, TNFSF15, TNFSF18, TNFSF4, TNFSF9, TSLP, TWIST2, VAV2, VEGFA, VEGFC, VEGFD, WNT10A, WNT11, WNT2B, WNT3, WNT3A, WNT4, WNT5A, WNT6, WNT7B, WNT9A, WNT9B, XCL1, XCL2, ZFP91
Column: Table_2.xls-Sheet1-Unnamed_5
Caption: unrelated results due to software recognition errors are removed ( Supplementary Tables 1 , **2**)  Genesets of 10 hallmarker  Click here for additional data file

Genes (265): ACACA, ACADM, ACAT1, ACLY, ACO1, ACO2, ACSS2, ADCY2, ADH1A, ADH1B, ADH4, ADH5, ADH6, ADIPOQ, ADPGK, ADRA1A, AKR1A1, ALDH1A3, ALDH1B1, ALDH2, ALDH3A1, ALDH3B2, ALDH7A1, ALDH9A1, ALDOA, ATF4, ATM, BCL2L11, BCL6, BNIP3, BPGM, BPNT2, BRAF, CAB39L, CALM1, CALM2, CALM3, CALML5, CALML6, CAMK2D, CAMK2G, CCNA1, CCNA2, CCNB1, CCNB2, CCND1, CCND2, CCNG2, CD36, CDKN1A, CDKN1B, CDKN2D, CFTR, CHKB, CHUK, CREB1, CREB3L1, CREB3L2, CREB3L3, CREB3L4, CREB5, CREBBP, CRTC2, CS, CSNK1E, CYCS, DLST, EHHADH, EIF4EBP1, ELAVL1, ENO3, EP300, FASLG, FASN, FBP2, FBXO32, FGFR2, FH, FLT3, FOXO3, FOXO4, G6PC1, G6PC2, G6PD, GABARAP, GABARAPL1, GABARAPL2, GADD45A, GAPDH, GAPDHS, GLS, GLS2, GLUD2, GNAQ, GOT1, GPI, GPT2, GRB2, GRM1, GYS1, GYS2, HADHA, HAO1, HIBCH, HIF1A, HK1, HK3, HKDC1, HMGCR, HOMER1, HOMER3, IDH1, IDH2, IDH3B, IDNK, IGF1R, IGF2, IKBKB, IL6, IL7R, INS, INS-IGF2, INSR, IRS1, IRS4, ITPR1, ITPR2, ITPR3, KIT, LDHAL6A, LDHAL6B, LEP, LEPR, MAP2K1, MAP3K7, MAPK1, MAPK10, MAPK12, MAPK13, MAPK3, MCEE, ME1, ME2, ME3, MET, MINPP1, MLYCD, MMUT, MTOR, MYC, NRAS, NTRK1, NTRK3, PAPSS2, PCCB, PCK1, PDE3B, PDK1, PDPK1, PFKL, PFKM, PGAM2, PGAM4, PGD, PGK1, PGK2, PGP, PHGDH, PHKA1, PHKA2, PIK3CA, PIK3CD, PIK3CG, PIK3R2, PIK3R3, PKLR, PKM, PLCB1, PLCB2, PLK1, PLK4, PM20D1, PPARA, PPARG, PPARGC1A, PPP2CA, PPP2CB, PPP2R1A, PPP2R2B, PPP2R2C, PPP2R3B, PPP2R5A, PPP2R5B, PPP2R5C, PPP2R5D, PPP2R5E, PPP3CB, PPP3CC, PPP3R2, PPP4C, PRKAA1, PRKAB1, PRKAB2, PRKACA, PRKACB, PRKACG, PRKAG2, PRKAG3, PRMT1, PRPS1, PSAT1, PSPH, PYGL, PYGM, RAB10, RAB11B, RAB2A, RAB8A, RAF1, RAG1, RBL2, RET, RPS6KB1, RPS6KB2, RPTOR, S1PR1, S1PR4, SCD5, SCO2, SDHA, SGK1, SGK2, SGK3, SHMT1, SHMT2, SIRT3, SLC16A3, SLC1A5, SLC2A2, SLC2A4, SLC7A5, SMAD2, SMAD3, SOS1, SOS2, SQOR, STK11, STK4, STRADA, STRADB, SUCLA2, SUOX, TBC1D1, TGFB1, TGFB2, TGFB3, TIGAR, TKTL1, TKTL2, TNFSF10, TPI1, TSC1, TSC2, TST, ULK1
Column: Table_2.xls-Sheet1-Unnamed_6
Caption: unrelated results due to software recognition errors are removed ( Supplementary Tables 1 , **2**)  Genesets of 10 hallmarker  Click here for additional data file

Paper: PMC7013921 (part 1 of 2)
